Paper: PMC4636226 (part 8 of 18)
Source: Rummagene, which extracts columns of genes from supplementary tables. Genes are given as human symbols even where the study used another organism, and not in the table's order.

Column: pone.0141171.s004.xls-Genes_Down_mRNA-Unnamed_3
Genes (2420): AAGAB, AAMP, AAR2, ABCF2, ABHD14A, ABHD14B, ABI1, ABI3, ABRACL, ACAA2, ACADM, ACAT1, ACAT2, ACO2, ACOT8, ACP1, ACTB, ACTN4, ACTR10, ACTR1A, ACTR2, ACTR3, ACTR6, ACYP2, ADA2, ADAM10, ADAM19, ADAP1, ADCK2, ADH5, ADI1, ADIPOR1, ADISSP, ADK, ADRM1, ADSL, ADTRP, AFTPH, AGA, AGFG1, AGFG2, AGK, AGPAT3, AGTRAP, AHCY, AHCYL1, AHSA1, AIDA, AIFM1, AK2, AK5, AKIRIN1, AKIRIN2, AKR1A1, AKR1B1, AKR7A2, ALDH18A1, ALDH9A1, ALDOA, ALG1, ALG5, ALG8, ALKBH5, ALKBH7, ALOX5AP, ALYREF, AMFR, ANAPC11, ANAPC13, ANAPC15, ANAPC16, ANKH, ANKRD13A, ANKRD39, ANO6, ANP32A, ANP32B, ANP32E, ANTXR2, ANXA1, ANXA11, ANXA2, ANXA4, ANXA5, ANXA6, ANXA7, AOAH, AP1B1, AP1S1, AP1S2, AP2A1, AP2B1, AP2M1, AP2S1, AP3B1, AP3S1, AP3S2, APBB1IP, API5, APLP2, APMAP, APOBEC3C, APOBEC3G, APOBR, APP, AQP3, ARF1, ARF3, ARF4, ARF5, ARF6, ARFGAP3, ARHGAP30, ARHGDIA, ARHGDIB, ARHGEF6, ARL1, ARL4A, ARL5A, ARL6IP1, ARL6IP5, ARL6IP6, ARL8B, ARLN, ARMC6, ARPC1B, ARPC2, ARPC3, ARPC4, ARPC5, ARPC5L, ARRB1, ARRB2, ASAH1, ASCC1, ASF1A, ASH2L, ATF1, ATG10, ATG3, ATMIN, ATOX1, ATP11B, ATP13A3, ATP1A1, ATP1B3, ATP5F1A, ATP5F1B, ATP5F1C, ATP5F1D, ATP5F1E, ATP5IF1, ATP5MC1, ATP5MC2, ATP5MC3, ATP5ME, ATP5MF, ATP5MJ, ATP5MK, ATP5PB, ATP5PD, ATP5PF, ATP5PO, ATP6AP2, ATP6V0B, ATP6V0C, ATP6V0D1, ATP6V0E1, ATP6V0E2, ATP6V1B2, ATP6V1D, ATP6V1E1, ATP6V1F, ATP6V1G1, ATPAF1, ATRAID, ATXN10, AURKAIP1, AZI2, AZIN1, B3GALT6, B4GALT1, BABAM2, BACC1, BACH1, BAG1, BAK1, BANF1, BATF, BAX, BBLN, BCAS2, BCCIP, BCKDHA, BCL2A1, BCL2L1, BCL2L12, BCL2L13, BCL7C, BID, BIN1, BLCAP, BLMH, BLOC1S1, BLOC1S2, BLOC1S6, BLVRA, BNIP2, BNIP3L, BOLA3, BORCS7, BORCS8, BRI3, BRK1, BRMS1, BSG, BST2, BTBD6, BTF3, BTF3L4, BUB3, BUD31, BZW1, BZW2, C11orf58, C12orf75, C14orf119, C15orf40, C18orf32, C19orf25, C19orf53, C1D, C1QBP, C1orf122, C1orf162, C22orf39, C5orf15, C6orf89, C8orf33, C9orf78, CA5B, CAB39, CACYBP, CALCOCO2, CALHM6, CALM1, CALM2, CALM3, CALR, CAMLG, CAMTA1, CANT1, CANX, CAP1, CAPG, CAPNS1, CAPZA1, CAPZA2, CAPZB, CARD16, CARHSP1, CASP1, CASP4, CASP6, CASP7, CAST, CAT, CBFB, CBR1, CBX1, CCDC107, CCDC12, CCDC124, CCDC167, CCDC25, CCDC32, CCDC47, CCDC85B, CCDC90B, CCDC97, CCM2, CCNC, CCNG1, CCNG2, CCNI, CCNY, CCT3, CCT4, CCT5, CCT6A, CCT7, CCT8, CD164, CD2, CD244, CD27, CD2BP2, CD300A, CD320, CD37, CD38, CD3D, CD4, CD40LG, CD44, CD48, CD52, CD53, CD59, CD63, CD68, CD74, CD79B, CD81, CD82, CD83, CD96, CDC123, CDC26, CDC42, CDC42EP3, CDC50A, CDCA4, CDCA7L, CDIP1, CDIPT, CDK2AP1, CDK2AP2, CDK4, CDKN1A, CDKN1C, CDKN2D, CDV3, CEBPB, CENPB, CENPX, CERS2, CERS4, CFAP298, CFD, CFDP1, CFL1, CFP, CHCHD1, CHCHD10, CHCHD2, CHCHD3, CHCHD5, CHI3L2, CHIC2, CHID1, CHLSN, CHMP1A, CHMP2A, CHMP2B, CHMP3, CHMP4A, CHMP4B, CHMP6, CHP1, CHPT1, CHRAC1, CHST2, CHTF8, CHURC1, CIAO2A, CIAO2B, CINP, CKAP4, CKLF, CKS1B, CKS2, CLC, CLIC3, CLN6, CLNS1A, CLPP, CLPTM1L, CLTA, CLTB, CLTC, CMAS, CMC1, CMC2, CMPK1, CMSS1, CMTM3, CMTM6, CMTM7, CNDP2, CNIH1, CNIH4, CNN2, CNOT7, CNPPD1, CNPY2, CNPY3, COA1, COA3, COA4, COA6, COA8, COMMD1, COMMD3-BMI1, COMMD4, COMMD6, COMMD7, COMMD8, COMMD9, COMT, COPA, COPB2, COPE, COPS2, COPS3, COPS4, COPS5, COPS6, COPS8, COPS9, COPZ1, CORO1A, CORO1B, COTL1, COX11, COX14, COX16, COX17, COX4I1, COX5A, COX5B, COX6A1, COX6B1, COX6C, COX7A2, COX7A2L, COX7C, COX8A, COXFA4, CPNE3, CPQ, CPSF2, CPSF3, CREB3, CREBL2, CREG1, CRELD2, CRTAP, CRYL1, CSDE1, CSF1R, CSGALNACT1, CSK, CSNK1A1, CSNK2A1, CSRNP1, CSRP1, CST3, CST7, CSTB, CTBS, CTDNEP1, CTDSP1, CTDSP2, CTNNBL1, CTR9, CTSA, CTSB, CTSC, CTSD, CTSH, CTSS, CTSZ, CUX1, CWC27, CX3CR1, CXCR3, CXXC5, CXorf38, CYB561A3, CYB561D2, CYB5B, CYB5R1, CYB5R3, CYB5R4, CYBA, CYC1, CYCS, CYRIB, DAD1, DAP, DAP3, DAPK3, DAZAP2, DBF4, DBI, DBNDD2, DBNL, DBP, DCAF13, DCAF6, DCAF7, DCP2, DCPS, DCTN2, DCTN3, DCTPP1, DCUN1D5, DCXR, DDB1, DDOST, DDRGK1, DDT, DDX1, DDX19A, DECR1, DEDD2, DEGS1, DEK, DEMA1, DENND10, DENR, DERA, DERL1, DERL2, DEXI, DGCR6L, DGUOK, DHFR, DHRS4, DHRS4L2, DHRS7, DIABLO, DIAPH1, DNAJA1, DNAJB11, DNAJB6, DNAJB9, DNAJC1, DNAJC10, DNAJC14, DNAJC8, DNAJC9, DNASE2, DNLZ, DNPH1, DOK2, DPF2, DPH5, DPM1, DPM2, DPM3, DPP3, DPY30, DPYD, DR1, DRAM2, DRAP1, DRG1, DSTN, DTD1, DTNBP1, DTYMK, DUSP1, DUSP11, DUSP12, DUSP16, DUSP22, DUSP23, DUSP5, DUT, DYM, DYNC1I2, DYNC1LI1, DYNLL1, DYNLL2, DYNLRB1, DYRK4, EAF2, EBAG9, EBNA1BP2, EBPL, ECH1, ECHDC1, ECHS1, ECI1, EDEM2, EDF1, EEF1B2, EEF1D, EEF1E1, EEF1G, EEF2, EEFSEC, EFCAB14, EFHD2, EFTUD2, EGLN1, EHD1, EHD4, EI24, EID1, EIF1AX, EIF2AK1, EIF2S1, EIF2S2, EIF2S3, EIF3D, EIF3E, EIF3F, EIF3H, EIF3I, EIF3J, EIF3K, EIF3L, EIF3M, EIF4A1, EIF4A3, EIF4B, EIF4E, EIF4E2, EIF4E3, EIF4EBP2, EIF4G2, EIF5A, EIF6, EIPR1, ELAVL1, ELF4, ELK1, ELK3, ELOB, ELOC, ELOF1, ELOVL1, ELOVL5, ELP3, ELP5, ELP6, EMC10, EMC3, EMC4, EMC6, EMC7, EMP3, ENO1, ENO3, ENSA, ENY2, EPN1, EPRS1, ERAP1, ERAP2, ERGIC1, ERGIC2, ERGIC3, ERH, ERLEC1, ERP29, ERP44, ESD, ESYT1, ETF1, ETFA, ETFB, ETHE1, EVI2A, EVI2B, EXOC4, EXOC5, EXOSC1, EXOSC5, EXOSC7, EXT2, FAABTP, FABP5, FAF1, FAM107B, FAM110A, FAM120A, FAM120AOS, FAM162A, FAM168B, FAM174C, FAM204A, FAM32A, FAM53C, FAM89B, FARSA, FARSB, FAU, FBL, FBXL14, FBXL16, FBXL5, FBXO25, FBXO6, FBXO7, FCER1A, FCER1G, FCF1, FCGR3A, FCGR3B, FCGRT, FCMR, FCN1, FDPS, FEN1, FGFBP2, FGFR1OP2, FGL2, FGR, FH, FHL1, FIBP, FIP1L1, FIS1, FKBP11, FKBP1A, FKBP2, FKBP3, FKBP8, FLI1, FLOT2, FLYWCH2, FMC1-LUC7L2, FNBP1, FOXK2, FOXN3, FRAT1, FRAT2, FTH1, FTL, FXR1, FXYD5, FYTTD1, G3BP1, G6PC3, GABARAP, GABARAPL2, GADD45GIP1, GALM, GALNT1, GALNT10, GALNT2, GAPDH, GAR1, GARS1, GATA3, GATD3, GBP1, GBP2, GBP4, GCH1, GCHFR, GCLC, GDE1, GDI2, GEMIN7, GET3, GFER, GGCT, GGPS1, GHITM, GID8, GIMAP1, GIMAP2, GIMAP4, GIMAP6, GIPC1, GLB1, GLIPR1, GLIPR2, GLMP, GLO1, GLRX, GLRX3, GLRX5, GLTP, GLUD1, GLUL, GMDS, GMFG, GMPR2, GMPS, GNA12, GNAI2, GNAI3, GNAS, GNB1, GNB2, GNG2, GNG5, GNLY, GNS, GOLGA7, GOLM2, GOLPH3, GORASP2, GOSR2, GOT2, GPI, GPN1, GPR108, GPR183, GPX1, GPX4, GPX7, GRB2, GRHPR, GRK6, GRN, GRSF1, GSK3A, GSK3B, GSR, GSTM1, GSTO1, GSTP1, GTF2A2, GTF2E2, GTF2F1, GTF2H3, GTF3C6, GYG1, GYPC, GZMA, GZMK, H1-0, H1-2, H2AJ, H2AX, H2AZ1, H2AZ2, H2BC12, H3-3A, HACD2, HADH, HADHA, HADHB, HAT1, HAUS1, HAUS2, HAUS4, HAX1, HCFC1R1, HCK, HCLS1, HCST, HDAC1, HDAC2, HDDC2, HDDC3, HDGF, HDHD2, HDLBP, HENMT1, HERC3, HEXB, HIBADH, HIGD1A, HIGD2A, HIKESHI, HINT1, HINT2, HK1, HLA-A, HLA-DQA1, HLA-DQB1, HLA-DRB1, HLA-DRB5, HM13, HMCES, HMGA1, HMGB1, HMGB2, HMGN2, HMGN4, HMOX1, HMOX2, HNRNPA0, HNRNPA1, HNRNPA1L3, HNRNPA2B1, HNRNPA3, HNRNPAB, HNRNPC, HNRNPF, HNRNPK, HNRNPLL, HNRNPM, HNRNPR, HNRNPUL2, HOPX, HPF1, HPRT1, HPS3, HPS6, HSBP1, HSD17B11, HSD17B4, HSP90AA1, HSP90B1, HSPA13, HSPA14, HSPA4, HSPA5, HSPA8, HSPBP1, HSPE1, HTATIP2, HTATSF1, HVCN1, IARS2, IBTK, ICAM2, ICAM3, ICMT, ICOS, IDH2, IDH3A, IER2, IER3IP1, IER5, IFFO2, IFI27L2, IFI30, IFIT1, IFIT3, IFITM2, IFITM3, IFNAR1, IFNAR2, IFNGR1, IFT25, IFT52, IFT57, IGBP1, IGF2R, IGLL5, IL10RB, IL12RB1, IL16, IL2RB, IL2RG, IL32, IL6R, ILK, ILRUN, IMMP1L, ING4, INO80C, INPP4B, INSIG1, INTS15, IPO5, IQGAP1, IRF1, IRF2, IRF2BP1, IRF8, ISCA2, ISG15, ISG20, ISG20L2, ISOC2, ISY1, ITFG1, ITGAE, ITGB1, ITGB1BP1, ITGB2, ITM2A, ITM2B, ITM2C, ITPK1, JAGN1, JAZF1, JCHAIN, JKAMP, JOSD2, JPT1, JUN, KARS1, KAT5, KCNQ1, KCTD10, KCTD20, KCTD5, KDELR1, KDELR2, KDSR, KEAP1, KGD4, KHDRBS1, KHSRP, KIAA0040, KIAA0930, KIAA1143, KIAA1191, KIAA2013, KLF10, KLF11, KLF16, KLF6, KLHDC3, KLRB1, KLRD1, KLRF1, KPNA3, KPNA4, KRCC1, KRT1, KRT10, KRTCAP2, KXD1, LAMP1, LAMP2, LAMTOR1, LAMTOR2, LAMTOR3, LAMTOR5, LAP3, LAPTM4A, LAPTM5, LASP1, LBH, LBHD1, LBR, LCMT1, LCP1, LDHA, LDHB, LGALS1, LGALS3, LGALS9, LHPP, LIME1, LIMS1, LIPA, LLPH, LMAN1, LMAN2, LMBRD1, LMNB1, LMNB2, LMO4, LPAR6, LPXN, LRP10, LRPAP1, LRRC59, LRRC75A, LRRC8A, LRRC8D, LRRFIP1, LSM1, LSM10, LSM12, LSM4, LSM5, LSM6, LSM7, LSP1, LTA4H, LTAP1, LY6E, LY9, LYN, LYPLA1, LYPLA2, LYRM1, LYRM2, LYRM4, LYZ, LZIC, M6PR, MACROH2A1, MAD1L1, MAD2L1, MAD2L2, MAF, MAF1, MAGEH1, MAGOH, MAGOHB, MALSU1, MAN1A1, MAN2B1, MAP1LC3B, MAP2K1, MAP2K3, MAPK1, MAPK3, MAPK9, MAPKAP1, MAPKAPK3, MAPRE1, MAPRE2, MARCHF2, MARCHF7, MARCKSL1, MAT2B, MATK, MAZ, MBD2, MCFD2, MCM3, MCM4, MCM5, MCM6, MCMBP, MCRIP1, MCTS1, MCUB, MDH1, ME2, MEA1, MED1, MED16, MED27, MED29, MED30, MED4, MESD, METAP2, METRNL, METTL21A, METTL5, METTL9, MFF, MFHAS1, MFN2, MFNG, MFSD1, MGAT1, MGMT, MGST3, MICOS10, MICOS13, MICU1, MIEN1, MIF, MIF4GD, MIMS2, MKRN2, MLEC, MLH1, MMADHC, MMP24OS, MOB1A, MOB3A, MOB4, MORF4L1, MOSPD3, MPC1, MPC2, MPDU1, MPG, MR1, MRFAP1, MRPL1, MRPL10, MRPL11, MRPL12, MRPL13, MRPL14, MRPL15, MRPL16, MRPL18, MRPL20, MRPL21, MRPL22, MRPL23, MRPL24, MRPL27, MRPL28, MRPL3, MRPL33, MRPL34, MRPL35, MRPL36, MRPL37, MRPL39, MRPL4, MRPL42, MRPL44, MRPL47, MRPL48, MRPL51, MRPL52, MRPL53, MRPL54, MRPL58, MRPS10, MRPS11, MRPS12, MRPS15, MRPS18A, MRPS18C, MRPS22, MRPS23, MRPS24, MRPS26, MRPS27, MRPS28, MRPS31, MRPS33, MRPS34, MRPS35, MRPS6, MRPS7, MS4A7, MSN, MSRA, MSRB1, MT1F, MT1X, MT2A, MTCH2, MTDH, MTHFD1, MTHFD2, MTHFS, MTMR14, MTPN, MTREX, MTSS1, MUL1, MVB12A, MXRA7, MYADM, MYCBP, MYD88, MYDGF, MYG1, MYL12A, MYL12B, MYL6, MYL6B, MZB1, MZT2A, MZT2B, NAA20, NAA38, NAA50, NAAA, NABP2, NACA, NACC1, NADK, NAMPT, NAP1L1, NAPA, NASP, NAXE, NBR1, NCAPD2, NCK1, NCKAP1L, NCOR1, NDRG3, NDUFA1, NDUFA10, NDUFA11, NDUFA12, NDUFA13, NDUFA2, NDUFA5, NDUFA7, NDUFA8, NDUFA9, NDUFAB1, NDUFAF2, NDUFAF3, NDUFAF4, NDUFAF8, NDUFB1, NDUFB10, NDUFB2, NDUFB3, NDUFB4, NDUFB5, NDUFB6, NDUFB7, NDUFB8, NDUFB9, NDUFC1, NDUFC2, NDUFS4, NDUFS5, NDUFS6, NDUFS7, NDUFV2, NECAP2, NEDD8, NEDD9, NEK7, NELFB, NENF, NFE2L1, NFIL3, NFKBIB, NFU1, NHEJ1, NHERF1, NHP2, NIBAN1, NICOL1, NINJ1, NIPA2, NIPSNAP1, NIPSNAP2, NKG7, NME1, NME1-NME2, NME2, NMI, NMT1, NMT2, NOA1, NOL7, NOMO1, NOP10, NOP53, NOTCH2, NPC2, NPM1, NPTN, NQO2, NR4A1, NRAS, NSA2, NSFL1C, NSL1, NSMCE1, NSMCE2, NT5C2, NT5C3A, NT5DC1, NTAN1, NTPCR, NUBP2, NUCB1, NUCKS1, NUCLEOLIN, NUDCD2, NUDT1, NUDT21, NUDT5, NUMB, NUP62, NUS1, NUTF2, OARD1, OAS1, OAS2, OAT, OAZ1, OAZ2, OCEL1, OCIAD1, OCIAD2, OGDH, OGFOD1, OGFOD3, OLA1, OPA1, ORAI2, ORMDL2, OS9, OST4, OSTC, OSTF1, OSTM1, OTUD1, OXCT1, P2RX4, P2RX5, P4HB, PA2G4, PABPC1, PACSIN2, PAF1, PAFAH1B3, PAICS, PAIP2, PAK2, PANK2, PAPOLA, PAPSS1, PARK7, PARL, PARP1, PARP4, PARVB, PATL1, PCBP1, PCCB, PCK2, PCMT1, PCNA, PCNP, PDAP1, PDCD10, PDCD2, PDCD5, PDCL3, PDE6D, PDHA1, PDHB, PDIA3, PDIA4, PDIA6, PDK2, PDLIM1, PDLIM2, PDXK, PEA15, PEDS1, PEF1, PEMT, PEPD, PEX19, PEX2, PFDN1, PFDN2, PFDN4, PFDN5, PFN1, PGAM1, PGAM5, PGD, PGLS, PGM1, PGRMC1, PGRMC2, PHAX, PHB1, PHC2, PHF19, PHF5A, PHPT1, PI4K2B, PICALM, PIGK, PIGP, PIGS, PIGT, PIGY, PIK3AP1, PIK3C3, PIN1, PINX1, PIP4K2A, PITHD1, PITPNA, PITPNC1, PJA1, PKIA, PKM, PLAAT4, PLEK, PLEKHA2, PLEKHA3, PLEKHB2, PLGRKT, PLIN2, PLIN3, PLPBP, PLPP5, PLRG1, PLSCR3, PMAIP1, PMF1, PMVK, PNKD, PNP, POC1B, POLD4, POLDIP3, POLE4, POLR1D, POLR1E, POLR2D, POLR2E, POLR2F, POLR2G, POLR2I, POLR2J, POLR2K, POLR2L, POLR2M, POMP, POP4, POP7, PPA1, PPA2, PPDPF, PPHLN1, PPIA, PPIB, PPID, PPIH, PPM1A, PPM1G, PPP1CA, PPP1CB, PPP1CC, PPP1R14B, PPP1R15A, PPP1R7, PPP1R8, PPP1R9B, PPP2CA, PPP2CB, PPP2R1A, PPP2R3C, PPP2R5A, PPP2R5D, PPP3CB, PPP3R1, PPP4C, PPP6C, PPT1, PRCP, PRDM1, PRDX1, PRDX2, PRDX3, PRDX4, PRDX5, PREB, PRELID1, PRELID3B, PREP, PRKACA, PRKACB, PRKAG1, PRKAR1A, PRKAR2A, PRKCB, PRKCSH, PRKX, PRMT1, PRMT2IP, PRNP, PRORP, PRPF18, PRPF19, PRPF38A, PRPF6, PRPS1, PRPS2, PRPSAP1, PRPSAP2, PRR13, PRR5L, PRRC1, PRUNE1, PSAP, PSEN1, PSENEN, PSMA2, PSMA3, PSMA4, PSMA5, PSMA6, PSMA7, PSMB1, PSMB10, PSMB2, PSMB5, PSMB6, PSMB7, PSMC1, PSMC2, PSMC3, PSMC4, PSMC5, PSMD1, PSMD10, PSMD11, PSMD13, PSMD14, PSMD2, PSMD4, PSMD6, PSMD7, PSMD8, PSMD9, PSME1, PSME2, PSME3, PSMF1, PSMG1, PSMG2, PTBP1, PTBP3, PTDSS1, PTEN, PTGER2, PTGER4, PTGES3, PTGR3, PTMA, PTP4A2, PTP4A3, PTPA, PTPMT1, PTPN11, PTPN18, PTPN2, PTPN7, PTPN9, PTPRC, PTPRCAP, PTPRJ, PTRHD1, PTTG1, PWP1, PYCARD, PYGO2, PYM1, QARS1, QDPR, QKI, QSOX1, QTMAN, R3HCC1, RAB10, RAB11A, RAB18, RAB1A, RAB27A, RAB29, RAB2A, RAB37, RAB4A, RAB5B, RAB5C, RAB5IF, RAB6A, RAB7A, RAB8A, RAB8B, RABGAP1L, RAC1, RAC2, RACK1, RAD23B, RAD51C, RALB, RALBP1, RALY, RAN, RANBP1, RAP1A, RAP1B, RAP1GDS1, RAP2B, RAP2C, RARA, RASSF2, RASSF3, RAVER1, RB1, RBBP4, RBBP7, RBIS, RBM18, RBM4, RBM42, RBM7, RBMX2, RBX1, RCC1, RCHY1, RCN2, RCSD1, RDH11, REEP5, RELB, RER1, RETREG2, RFC4, RFTN1, RGL4, RGS1, RGS10, RGS19, RGS2, RGS3, RHEB, RHOA, RHOB, RHOC, RHOF, RHOG, RILPL2, RIT1, RMND5B, RNASEH2B, RNASEH2C, RNASEK, RNASET2, RNF11, RNF114, RNF13, RNF130, RNF139, RNF141, RNF167, RNF181, RNF187, RNF19B, RNF26, RNF41, RNF7, RNH1, RNPEP, RNPS1, ROMO1, RPA1, RPA2, RPA3, RPAP3, RPL10, RPL10A, RPL11, RPL12, RPL13, RPL13A, RPL14, RPL15, RPL17, RPL18, RPL18A, RPL19, RPL21, RPL22, RPL22L1, RPL23, RPL23A, RPL24, RPL26, RPL26L1, RPL27, RPL27A, RPL29, RPL3, RPL30, RPL31, RPL32, RPL34, RPL35, RPL35A, RPL36, RPL36AL, RPL37, RPL37A, RPL38, RPL39, RPL4, RPL41, RPL5, RPL6, RPL7, RPL8, RPL9, RPLP0, RPLP1, RPN1, RPN2, RPP25L, RPP30, RPRD2, RPS10, RPS10-NUDT3, RPS11, RPS12, RPS13, RPS14, RPS15, RPS15A, RPS16, RPS19BP1, RPS2, RPS20, RPS21, RPS23, RPS24, RPS27, RPS27A, RPS27L, RPS29, RPS3, RPS3A, RPS4X, RPS5, RPS6, RPS6KA1, RPS6KA3, RPS7, RPS8, RPSA, RPUSD1, RPUSD3, RRAGA, RRAGC, RRAS, RRM1, RRM2, RRP7A, RSL1D1, RSL24D1, RSU1, RTCA, RTCB, RTF2, RTN3, RTN4, RTRAF, RUVBL1, RUVBL2, RWDD1, RWDD4, S100A10, S100A11, S100A4, S100A6, S100A8, S100A9, S1PR4, SAE1, SAMM50, SAMSN1, SAP18, SAR1B, SARNP, SASH3, SAT1, SCAMP2, SCAND1, SCOC, SCP2, SCPEP1, SDCBP, SDF2, SDF2L1, SDF4, SDHA, SDHAF2, SDHAF3, SDHB, SDHC, SDHD, SEC11A, SEC11C, SEC13, SEC14L1, SEC23A, SEC23B, SEC31A, SEC61A1, SEC61B, SEC61G, SEL1L, SEL1L3, SELENOF, SELENOH, SELENOK, SELENOM, SELENON, SELENOS, SELENOT, SELL, SELPLG, SEM1, SEPHS1, SEPHS2, SEPTIN6, SEPTIN7, SEPTIN9, SERBP1, SERF2, SERINC3, SERP1, SERPINA1, SET, SETD3, SF3A3, SF3B5, SF3B6, SFT2D1, SGTA, SH2B3, SH2D1A, SH2D3C, SH3BGRL, SH3BGRL3, SH3BP1, SH3GLB1, SH3KBP1, SH3YL1, SHC1, SHISA5, SHMT2, SHOC2, SIAH2, SIDT2, SIGMAR1, SIL1, SIRPG, SIT1, SIVA1, SKA2, SKAP1, SKIC8, SKP1, SLAIN1, SLAIN2, SLAMF7, SLBP, SLC16A3, SLC25A11, SLC25A20, SLC25A3, SLC25A46, SLC25A5, SLC35A4, SLC35B1, SLC35B2, SLC35E1, SLC38A10, SLC39A1, SLC39A3, SLC39A6, SLC39A8, SLC3A2, SLC40A1, SLC41A3, SLC61A1, SLC66A2, SLC66A3, SLC71A2, SLC7A5, SLCO3A1, SLIRP, SLX9, SMAD2, SMARCB1, SMARCC1, SMARCE1, SMIM11, SMIM12, SMIM15, SMIM19, SMIM20, SMIM26, SMIM29, SMIM30, SMIM7, SMPD1, SMS, SMU1, SNAP23, SNAP29, SNAP47, SNAPC5, SNAPIN, SND1, SNF8, SNN, SNRNP25, SNRNP40, SNRPA, SNRPB, SNRPB2, SNRPC, SNRPD1, SNRPD2, SNRPD3, SNRPE, SNRPF, SNRPG, SNU13, SNURF, SNX12, SNX15, SNX17, SNX2, SNX20, SNX3, SNX32, SNX4, SNX5, SNX6, SOAT1, SOD1, SP140, SPAG7, SPCS1, SPCS2, SPCS3, SPG21, SPI1, SPINT2, SPN, SPRING1, SPRYD3, SQOR, SRA1, SRF, SRGN, SRI, SRM, SRP14, SRP19, SRP54, SRP72, SRP9, SRPRA, SRPRB, SRSF1, SS18L2, SSBP1, SSNA1, SSR1, SSR2, SSR3, SSRP1, SSU72, ST13, ST6GAL1, STARD3NL, STARD5, STARD7, STAT1, STK16, STK17A, STK24, STK26, STK40, STMN1, STMP1, STOM, STOML2, STRAP, STT3A, STT3B, STX10, STX11, STX5, STX8, STXBP2, SUB1, SUCLG1, SUCLG2, SUGT1, SUMO1, SUMO2, SUPT16H, SUPT4H1, SVBP, SYAP1, SYF2, SYNCRIP, SYNGR2, SYPL1, SYS1, TADA2B, TADA3, TAF10, TAF12, TAF7, TAGLN2, TALDO1, TANGO2, TAPBPL, TARS1, TATDN1, TAX1BP1, TAX1BP3, TBC1D1, TBC1D22A, TBC1D31, TBC1D5, TBCA, TBCB, TBCD, TBPL1, TCEA1, TCEAL8, TCF12, TCL1A, TCTA, TDP1, TEN1, TENT5C, TERF1, TES, TESC, TEX264, TFCP2, TFDP1, TFIP11, TGFBR3, THAP11, THAP12, THAP4, THEMIS2, THOC3, THOC7, TIFA, TIMM10, TIMM13, TIMM8B, TIMM9, TIMMDC1, TIMP1, TINF2, TIPRL, TLE3, TLN1, TLNRD1, TM7SF3, TM9SF2, TM9SF3, TM9SF4, TMA7, TMBIM1, TMBIM4, TMBIM6, TMCO1, TMED10, TMED2, TMED3, TMED5, TMED7, TMED9, TMEM101, TMEM106C, TMEM126A, TMEM126B, TMEM127, TMEM141, TMEM147, TMEM14B, TMEM14C, TMEM160, TMEM167A, TMEM167B, TMEM179B, TMEM18, TMEM203, TMEM205, TMEM208, TMEM218, TMEM219, TMEM222, TMEM230, TMEM248, TMEM250, TMEM256, TMEM258, TMEM35B, TMEM50A, TMEM59, TMEM69, TMEM70, TMEM9, TMEM9B, TMOD3, TMPO, TMSB10, TMSB4X, TMUB1, TMX1, TMX4, TNFRSF1A, TNFRSF1B, TNFSF10, TNFSF12, TNIP1, TOLLIP, TOM1, TOMM22, TOMM40, TOMM5, TOMM6, TOMM7, TOR1A, TOR1AIP1, TOR2A, TOR3A, TOX4, TPD52, TPD52L2, TPGS2, TPM3, TPM4, TPP1, TPRG1L, TPRKB, TPT1, TRAF3, TRAF3IP2, TRAF7, TRAFD1, TRAK1, TRAM1, TRAPPC1, TRAPPC2L, TRAPPC3, TRAPPC5, TRAPPC6A, TREX1, TRIM21, TRIM69, TRIM8, TRIP4, TRIR, TRMT112, TSC22D4, TSEN15, TSFM, TSG101, TSLIG1, TSN, TSPAN18, TSPAN3, TSPAN31, TSPO, TSR2, TSR3, TSSC4, TTC1, TTC38, TTC7A, TUBA1A, TUBA1B, TUBA1C, TUBB4B, TWF2, TXN, TXN2, TXNDC11, TXNDC12, TXNDC15, TXNDC17, TXNDC5, TXNDC9, TXNL1, TXNL4A, TXNRD1, TXNRD2, TXNRD3, TYMP, TYROBP, U2AF1, UAP1, UBA2, UBA5, UBA52, UBB, UBC, UBE2A, UBE2D2, UBE2D3, UBE2E1, UBE2E3, UBE2F, UBE2G1, UBE2J1, UBE2J2, UBE2K, UBE2L3, UBE2L6, UBE2M, UBE2N, UBE2R2, UBE2S, UBE2V1, UBE2V2, UBE2Z, UBIAD1, UBL3, UBL5, UBL7, UBLCP1, UBR7, UBXN1, UCHL3, UCHL5, UCP2, UFC1, UFD1, UHMK1, UNC119, UNC45A, UNC93B1, UPRT, UQCC2, UQCR10, UQCR11, UQCRB, UQCRC1, UQCRC2, UQCRFS1, UQCRH, UQCRQ, URM1, UROS, USB1, USE1, USO1, USP1, USP10, USP39, UTP4, UXT, VAMP5, VAMP8, VAPA, VASP, VAT1, VCL, VCP, VDAC1, VDAC2, VIM, VKORC1, VMA22, VMP1, VOPP1, VPS25, VPS26B, VPS26C, VPS33A, VPS35, VPS35L, VPS4B, VPS51, VPS72, VRK1, VSIR, VTA1, VTI1B, WARS1, WASHC3, WBP1, WBP1L, WDR1, WDR11, WDR18, WDR82, WDR83OS, WIPF1, WIPI2, WSB2, XBP1, XRCC5, XRCC6, XRN2, XTBD1, YAF2, YBEY, YBX1, YEATS4, YIF1A, YIF1B, YIPF1, YIPF3, YIPF5, YKT6, YME1L1, YPEL5, YTHDF2, YWHAB, YWHAE, YWHAG, YWHAH, YWHAQ, YWHAZ, ZBED11, ZBTB2, ZBTB7B, ZCCHC10, ZCCHC17, ZCCHC9, ZCRB1, ZDHHC12, ZDHHC2, ZDHHC20, ZDHHC3, ZDHHC7, ZER1, ZFAND1, ZFAND3, ZFAND5, ZFAND6, ZMAT2, ZMAT5, ZNF106, ZNF277, ZNF410, ZNF511, ZNF524, ZNF581, ZNF585A, ZNF622, ZNF664, ZNF672, ZNF688, ZNF706, ZNF787, ZNHIT1, ZNRD2, ZYX

Column: pone.0141171.s004.xls-Genes_Down_mRNA-Unnamed_4
Genes (531): AAK1, ABCA7, ABCF3, ABCG1, ABHD17B, ACAP3, ACIN1, ADNP2, ADPRS, AFF4, AHCTF1, AKAP8, AKAP8L, ALG13, ANAPC2, ANKHD1, ANKRD12, ANKRD13D, ANKZF1, ANO9, AP1G1, APPL2, ARFGAP1, ARHGEF18, ARHGEF7, ARID4B, ARID5A, ARIH1, ARRDC2, ASB8, ASXL1, ATF7IP2, ATG16L1, ATG16L2, ATG4D, ATOSA, ATP2B1, ATXN1L, ATXN7, BACH2, BAG3, BBX, BCAS2, BCL11B, BCL3, BCL9L, BCLAF1, BICRA, BIRC3, BMAL1, BPTF, BRD1, C1orf52, CAPN10, CARMIL2, CASP8, CBX4, CCAR1, CCDC59, CCDC88B, CCDC88C, CCNL1, CCNL2, CCNT1, CCNT2, CCR4, CCR7, CD28, CD83, CDK10, CDK11A, CDK12, CDK16, CDK17, CDR2, CELF1, CEMIP2, CENPT, CHD1, CHD2, CHD3, CHKB, CIRSR, CLASRP, CLC, CLK1, CLK3, CLK4, CLP1, CNOT6L, CNTRL, COG1, COG3, CORO7, CREBBP, CREBZF, CREM, CRNKL1, CRY2, CRYBG1, CSGALNACT2, CSNK1D, CSRNP1, CTC1, CTDSPL2, CUL5, DBF4, DCAF15, DCAF16, DCAF8, DCTN4, DCTN6, DDIT3, DDX17, DDX56, DDX6, DENND4B, DENND6A, DGKA, DGKD, DHRS3, DHX15, DHX36, DHX38, DHX8, DIP2A, DIS3, DIS3L2, DMTF1, DNAJB1, DPH1, DUS3L, DUSP5, DYNLT1, ECHDC2, EDC4, EIF1AD, EIF1B, EIF2AK3, EIF5, ELF2, EML4, ERCC3, ERCC5, ETF1, EZH1, EZR, FAM177A1, FAM193A, FAM193B, FAM76B, FANCA, FASTKD5, FBXL3, FBXO3, FBXO33, FCER1A, FCHO1, FCHSD1, FHIP2B, FLYWCH1, FNBP4, FOSL2, FOXK1, FOXP1, FRYL, FURIN, FZR1, G3BP2, GABARAPL1, GADD45A, GADD45B, GCC1, GCC2, GET4, GMEB2, GNAQ, GOLGA8B, GOLT1B, GON4L, GPCPD1, GPR132, GPR18, GPR183, GTF2B, HAUS3, HBA2, HBP1, HDAC10, HECTD1, HGS, HIF1A, HIP1R, HIPK1, HIVEP1, HNRNPH1, HSH2D, HSPA13, HSPA9, ICOS, IDI1, IFNGR1, IFRD1, IKZF5, IL11RA, IL6ST, INPPL1, IP6K1, IREB2, IRF2BP2, IRF9, IRS2, ISCA1, JAK3, JMJD1C, JMJD6, JOSD1, JUND, KANSL2, KAT6A, KBTBD2, KDM2A, KDM3A, KDM3B, KDM6A, KDM6B, KHNYN, KLF3, KLHL24, KMT2E, LEPROTL1, LIMK2, LMBR1L, LMF2, LPIN1, LRIG1, LRRC37B, LSG1, LTBP3, LUC7L, LUC7L3, LYPD3, LZTR1, MAFK, MAML2, MAN2A2, MAN2C1, MAP2K7, MAP3K1, MAP3K14, MAP4K4, MAPK1IP1L, MAPK8IP3, MAU2, MBIP, MED13L, MED17, MED6, MEF2D, MEPCE, METRNL, METTL16, METTL17, MIDEAS, MIDN, MOAP1, MPHOSPH10, MPHOSPH9, MSL2, MTERF4, MTFP1, MTMR6, MXI1, MYBBP1A, MYO15B, MYO9B, NAA16, NBEAL2, NCOA3, NDST2, NECAP1, NEMF, NFE2L2, NFKBIZ, NFRKB, NGDN, NIPBL, NISCH, NLRC5, NLRP1, NOL11, NOL4L, NOL8, NOP2, NOP58, NR4A2, NUMA1, NUP153, NXF1, OFD1, OGA, OGT, OSBP, OSER1, P2RY10, PAFAH1B2, PAG1, PAN2, PAN3, PARP6, PASK, PDE4B, PDE4D, PDP1, PELI1, PER1, PFKFB3, PGGHG, PGRMC2, PHC3, PHF12, PHF3, PIK3CA, PIK3CD, PIK3IP1, PIK3R1, PIK3R5, PILRB, PIM3, PIP4P1, PKD1, PLA2G6, PLCB2, PLCD1, PLCG1, PLK3, PNN, PNPLA8, POLR3E, POLRMT, PPAN, PPARD, PPIG, PPP1CB, PPP1R16B, PPP1R35, PRDM2, PRKCQ, PRP4K, PRPF38B, PRPF39, PRRC2C, PTCD3, PTGER4, PTP4A1, PYROXD1, QRICH1, R3HDM2, RAB11FIP4, RAB21, RAB30, RAB8B, RABGGTB, RASGRP2, RB1CC1, RBBP6, RBM25, RBM38, RBM39, RBM5, RC3H2, RERE, REV1, REXO1, RFC1, RGCC, RGS1, RGS2, RHOT2, RNF125, RNF19A, RNF44, RNMT, RORA, RPS4Y1, RSF1, RSRC2, RSRP1, S1PR1, SAFB2, SAMSN1, SBDS, SBNO2, SC5D, SCAF8, SDCBP, SDE2, SEC14L2, SECISBP2L, SELENOK, SELENOO, SERINC1, SERINC5, SESN3, SETD1B, SETD2, SETD5, SF1, SF3B1, SFI1, SFPQ, SFSWAP, SGSH, SGSM2, SGTB, SIK1, SIN3B, SIRT1, SLC12A6, SLC20A1, SLC25A28, SLC25A36, SLC25A37, SLC25A45, SLC2A3, SLC38A2, SLC5A6, SLC7A5, SLC7A6, SMAD4, SMAD7, SMCR8, SNRK, SNRNP70, SPEN, SPPL2B, SPTBN1, SPTY2D1, SREBF1, SREK1, SRRM1, SRRM2, SRRT, SRSF11, SRSF2, SRSF6, STK4, STX16, SUN1, SUPV3L1, TAMALIN, TBC1D15, TBC1D2B, TCERG1, TCF20, TCP11L2, TENT5C, TFIP11, TGIF1, TGIF2, THAP7, THRA, THRAP3, THUMPD1, TIAM1, TIPARP, TLK2, TMC8, TMEM131L, TMEM259, TMEM63A, TNFRSF10B, TNFRSF25, TNIK, TNK2, TOE1, TP53BP2, TPCN1, TRAF1, TRAPPC14, TRIM13, TRMO, TRMT1, TRMU, TSPAN32, TUBGCP6, TUT4, TYK2, TYW1, UBA7, UHRF2, UPF1, USF1, USP11, USP15, USP20, USP3, USP36, VAMP1, VIRMA, VPS37B, WDR33, WDR43, WDR48, WDR59, WDR74, WHAMM, XAB2, YJU2B, YPEL5, ZBED5, ZBTB10, ZBTB17, ZBTB18, ZBTB7A, ZC3H12A, ZC3H12D, ZFP36, ZMIZ2, ZNF274, ZNF276, ZNF3, ZNF316, ZNF317, ZNF331, ZNF394, ZNF395, ZNF548, ZNF800, ZSCAN18, ZSCAN25

Column: pone.0141171.s004.xls-Genes_Down_mRNA-Unnamed_5
Genes (560): AAK1, AAR2, ABCA7, ABCF3, ABCG1, ABHD17B, ACIN1, ADNP2, ADPRS, AFF4, AHCTF1, AKAP8, ALG13, ANKHD1, ANKRD12, ANKRD13D, AP1G1, APPL2, ARFGAP1, ARHGEF18, ARHGEF7, ARID1B, ARID4B, ARID5A, ARIH1, ARRDC2, ASB8, ASNSD1, ASXL1, ATF7IP2, ATG16L1, ATG4D, ATOSA, ATP2B1, ATXN1L, ATXN7, B4GALT1, BACH2, BAG3, BBX, BCAS2, BCL11B, BCL3, BCL9L, BCLAF1, BICRA, BIRC3, BMAL1, BPTF, BRD1, C16orf54, C1orf52, CAMK2D, CAMK4, CARMIL2, CASK, CBX4, CCAR1, CCDC59, CCDC88C, CCNH, CCNL1, CCNL2, CCNT1, CCNT2, CCR4, CCR7, CD28, CD5, CD83, CDK12, CDK16, CDK17, CDKN1A, CDKN1B, CDR2, CEBPZ, CELF1, CEMIP2, CHD1, CHD2, CHD3, CIRSR, CKAP4, CLASRP, CLC, CLK1, CLK3, CLK4, CLP1, CNOT6L, CNST, CNTRL, COG1, COG3, COQ10B, COQ8A, CREBBP, CREBZF, CREM, CRNKL1, CRY2, CRYBG1, CSGALNACT2, CSNK1D, CSRNP1, CTC1, CTDSPL2, CUL2, CUL5, DBF4, DCAF16, DCTN4, DCTN6, DDIT3, DDX17, DDX24, DDX3X, DDX47, DDX56, DDX6, DENND4B, DENND6A, DGKA, DHRS3, DHX36, DHX38, DHX8, DIS3, DMTF1, DNAJB1, DNAJB6, DNTTIP2, DPH1, DPP8, DUS3L, DUSP11, DUSP5, DYNLT1, DYRK1A, EIF1, EIF1AD, EIF1B, EIF2AK3, EIF5, ELF1, ELF2, ELMO1, ELOA, EML4, ERCC3, ERCC5, ETF1, EZR, FAM133B, FAM177A1, FAM193A, FAM193B, FAM76B, FANCA, FASN, FASTKD5, FBXL3, FBXO11, FBXO3, FBXO33, FBXO34, FCER1A, FCHO1, FHIP2B, FNBP4, FOSL2, FOXJ3, FOXK1, FOXP1, FRYL, FURIN, FZR1, G3BP2, GABARAPL1, GADD45A, GADD45B, GCC1, GCC2, GET4, GIGYF2, GMEB2, GNAQ, GOLT1B, GOSR1, GPCPD1, GPR132, GPR18, GPR183, GSPT1, GTF2B, GTPBP4, HAUS3, HBA1, HBA2, HBB, HBP1, HDAC10, HECTD1, HIF1A, HIP1R, HIPK1, HIVEP1, HLA-F, HNRNPH1, HSPA13, HSPA9, ICOS, IDI1, IFNGR1, IFRD1, IKZF5, IL11RA, IL6ST, ING3, IP6K1, IREB2, IRF2BP2, IRS2, ISCA1, ITPKB, JADE1, JMJD1C, JMJD6, JOSD1, JUN, JUND, KANSL2, KAT6A, KAT7, KBTBD2, KCNQ1, KDM2A, KDM3A, KDM3B, KDM6A, KDM6B, KHNYN, KLF11, KLF16, KLF3, KLHL24, KMT2E, KRR1, LEPROTL1, LIMK2, LMBR1L, LRIG1, LRRC37B, LRRC8C, LTBP3, LUC7L, LUC7L3, LYPD3, MAFK, MAML2, MAN2C1, MAP2K7, MAP3K1, MAP3K14, MAP4K4, MAPK1IP1L, MAPK8IP3, MBIP, MED13L, MED17, MED30, MED6, MEF2D, MEPCE, METRNL, METTL16, MGAT4A, MGAT5, MIDEAS, MIDN, MIER1, MOAP1, MPHOSPH10, MRM3, MSL2, MTERF4, MTFP1, MTMR6, MXI1, MYO15B, NAA16, NBEAL2, NCOA3, NDEL1, NECAP1, NFE2L2, NFKB1, NFRKB, NGDN, NINJ1, NIPBL, NLRC5, NLRP1, NOL11, NOL4L, NOP58, NR1D1, NR3C1, NR4A1, NR4A2, NRBF2, NUMA1, NUP153, NUP54, NXF1, OGA, OGT, OSBP, OSER1, OTULINL, P2RY10, PAFAH1B2, PAG1, PAN3, PARP6, PASK, PCF11, PDE4B, PDE4D, PDP1, PELI1, PER1, PFKFB3, PGGHG, PGRMC2, PHC3, PHF12, PHF3, PIK3CA, PIK3CD, PIK3IP1, PIK3R1, PIK3R5, PILRB, PIM3, PIP4P1, PKD1, PLA2G6, PLCG1, PLEKHA2, PLK3, PNN, PNPLA8, POLR3E, PPAN, PPARD, PPIG, PPP1CB, PPP1R16B, PPP4R3A, PPP6R3, PRDM2, PRKCQ, PRP4K, PRPF38B, PRRC2C, PSMD12, PTCD3, PTGER4, PTP4A1, PYROXD1, QRICH1, R3HDM2, RAB11FIP4, RAB21, RAB30, RAB5A, RAB8B, RAE1, RAPGEF6, RB1CC1, RBBP6, RBM12, RBM25, RBM38, RBM39, RBM5, RC3H2, RCL1, RELA, RERE, REV1, REXO1, RFC1, RGCC, RGS1, RGS2, RHOT2, RNF125, RNF138, RNF145, RNF19A, RNF25, RNF4, RNF6, RNMT, RORA, RPS26, RRN3, RSF1, RSRC2, RSRP1, S1PR1, SAMSN1, SART3, SBDS, SBNO2, SC5D, SCAF8, SDCBP, SDE2, SEC14L2, SEC62, SECISBP2L, SELENOK, SERINC1, SERINC5, SESN3, SETD1B, SETD2, SETD5, SF1, SFI1, SFPQ, SFSWAP, SGSH, SGSM2, SGTB, SIAH2, SIK1, SIRT1, SLA, SLC12A6, SLC20A1, SLC25A28, SLC25A36, SLC25A37, SLC2A3, SLC38A2, SLC5A6, SLC7A5, SLC7A6, SMAD4, SMAD7, SMCR8, SMNDC1, SNN, SNRK, SP3, SPEN, SPTBN1, SPTY2D1, SREBF1, SRRM1, SRRM2, SRSF11, SRSF2, SRSF6, SRSF7, STK4, SUN1, SUPV3L1, TAMALIN, TBC1D15, TCERG1, TCF20, TCP11L2, TENT5C, TFIP11, TGFBR2, TGIF1, TGIF2, THAP7, THRA, THRAP3, THUMPD1, TIAM1, TIMM10B, TIPARP, TLK2, TMEM131L, TMEM245, TMEM259, TMEM63A, TNFRSF10B, TNFRSF25, TNIK, TNRC18, TOE1, TOR1AIP1, TP53BP2, TPCN1, TRAF1, TRAPPC14, TRIM13, TRMO, TRMT10C, TRMU, TUBGCP6, TUT4, TYW1, UBE2B, UHRF2, UPF1, USF1, USP11, USP3, USP36, UVRAG, VAMP1, VIRMA, VPS37B, WDR33, WDR43, WDR48, WDR74, WHAMM, XAB2, YJU2, YJU2B, YPEL5, YTHDF3, YWHAG, ZBED5, ZBTB10, ZBTB17, ZBTB18, ZBTB7A, ZC3H12A, ZC3H12D, ZC3H7A, ZEB1, ZFAND2A, ZFP36, ZMIZ2, ZNF274, ZNF276, ZNF3, ZNF317, ZNF331, ZNF362, ZNF394, ZNF395, ZNF548, ZNF800, ZNF830, ZRANB1, ZSCAN18, ZSCAN25

Column: pone.0141171.s004.xls-Genes_Down_mRNA-Unnamed_6
Genes (256): ABCA7, ABCD4, ABCF3, ABCG1, ACIN1, ACTN1, AMPD2, ANAPC2, ANKZF1, AP2A2, AP5Z1, ARFGAP1, ARHGEF18, ARHGEF7, ARRDC2, ATG16L1, ATG4D, ATG9A, ATP13A1, BBS2, BMAL1, BRD1, CARMIL2, CASP8, CCNL2, CD83, CDK10, CDK11A, CDK11B, CDK16, CDKN1A, CFD, CHD1, CHD2, CHERP, CHI3L2, CHORDC1, CISH, CLASRP, CLC, CLK4, CNTRL, COG1, CORO7, CSNK1D, CTC1, CXCR3, CXXC1, DCAF15, DCAF8, DDX17, DDX23, DDX56, DENND4B, DGKA, DGKD, DHX36, DHX38, DIP2A, DMTF1, DPH1, DUS3L, DYNC1LI2, EDC4, EIF2B5, FAM193B, FAM76B, FANCA, FASN, FASTKD4, FBRSL1, FCER1A, FLYWCH1, FNBP4, GADD45A, GCN1, GET4, GGA3, GOLGA8B, GPR132, GPR18, GTF3C1, HDAC10, HERC1, HGS, HIP1R, HLA-A, HLA-C, HLA-DQA1, HLA-DQB1, HLA-DRA, HLA-DRB1, HLA-DRB5, HLA-F, HNRNPH1, HSPH1, IL11RA, INPPL1, INTS1, IQSEC1, IRF8, ITGA5, IVNS1ABP, JAK3, KDM3B, KDM6B, KIF21B, KMT2D, LEMD2, LFNG, LMBR1L, LMF2, LONP1, LUC7L, LZTR1, MAFK, MAN2C1, MAPK8IP3, MAU2, MCRS1, METRNL, MFSD11, MMS19, MTSS1, MUTYH, MYBBP1A, MYC, MYO15B, NAA16, NAPRT, NAXD, NBEAL2, NCAPH2, NDST2, NEMF, NFKB2, NFKBIZ, NLRC5, NLRP1, NOP2, NR4A1, NR4A2, OGA, OGT, OSGEP, PAN2, PCNX3, PDE4B, PER1, PFKFB3, PGGHG, PHRF1, PIGG, PILRB, PLA2G6, PLCD1, PLCG1, PLK3, POLG, POLR3E, POLRMT, PPAN, PRP4K, PRPF38B, PRPF39, PRRC2C, PTCD3, PWP2, QRICH1, RABGGTA, RASGRP2, RBM25, RBM5, RGCC, RGS1, RGS2, RHOT2, RNF44, RSRP1, RUSF1, SAFB, SAFB2, SBNO2, SC5D, SCAF1, SCAP, SEC14L2, SELENOO, SFI1, SGSM2, SIDT1, SIK1, SIN3B, SIRAL2, SLA, SLC12A6, SLC12A7, SLC16A3, SLC25A45, SLC5A6, SLC7A5, SLC8B1, SMAD7, SMG5, SNRNP200, SOCS1, SPG7, SPPL2B, SPSB3, SREBF1, SREK1, SRRM2, SRRT, SRSF11, SUN1, SUPV3L1, SYAP1, TAMALIN, TCIRG1, TCOF1, TECR, TELO2, TMEM259, TMEM63A, TNFRSF25, TPP2, TRABD, TRAPPC14, TRMU, TUBA4A, TUBGCP6, TXNRD2, TXNRD3, TYK2, UBA7, UBR4, UBR5, UHRF2, USF1, USP11, USP19, USP20, USP21, USP24, USP36, WDR74, XAB2, YJU2B, ZBTB17, ZC3H12D, ZC3H18, ZFYVE27, ZMIZ2, ZNF276, ZNF331, ZSCAN18
